Paper: PMC11163816
Gene lists read by software from the paper's tables and supplementary files (Rummagene). Names were converted to human gene symbols, whatever the organism studied; row order is not kept.

Column: 12870_2024_Article_5248.nxml-Table_1-ID
Genes (7): BAG6, PRB3, PPT2, WHR1, MSH5, CLIC1, C6orf47
